Paper: PMC11696268
Source: Rummagene, which extracts columns of genes from supplementary tables. Genes are given as human symbols even where the study used another organism, and not in the table's order.

Column: 41467_2024_55614_MOESM5_ESM.xlsx-A_Mutation_targets-Supplementary_Data_S2A_Custom_target_panel_for_mutation_and_translocation_detection
Genes (365): MKI67, NF1, NTRK3, NRAS, BCL7A, LMO2, KIF20B, LYN, PTPRO, SUFU, BCL6, VHL, IRF4, GSK3B, H2AC17, ALK, KMT2C, RB1, SPECC1, DDR2, IKZF3, CD79B, ZFHX3, DPYD, FAS, PASK, PDGFC, SLITRK6, IDH2, CCND1, MYD88, PAX5, EPHA3, MED12L, RASGEF1A, UNC5D, PRDM1, KDR, JAK3, MSH6, AKAP8, EZH2, GNAI2, MIB1, CAMTA1, BRSK1, SMARCA1, CCND3, SOCS1, UNC5C, MPL, BRD4, MYO1G, SETBP1, BCL2L10, NR3C1, LRRK1, SMARCA4, P2RY8, H3C2, B2M, IRAK1, TBL1XR1, EPHA5, KDM6A, CARD11, H2BC12, DSG4, BCORL1, CDC50A, CHEK1, FAT4, STRIP2, CD36, TP53, EP300, CDKN2B, TTN, PDGFRB, PTPN11, MUC16, OR6K3, TGFBR2, HMGB1, PIK3R2, TSC22D1, RHOA, PIK3R1, PRKCB, DUSP9, CREBBP, FBXO30, MAP2K2, ERBB3, CDKN1B, PIK3CA, BTG1, PIK3CG, ADAMTSL3, MYOM2, GNA13, SMAD2, BCR, ANKLE2, UNC13B, ARID2, SYK, BRAF, CDK6, HUWE1, AR, NFKBIA, ECT2L, POU2F2, MITF, PCDH7, ZFHX4, MDM2, CDH1, MYC, CD70, H1-4, ABL2, MTOR, CTSS, SYPL1, TNFAIP3, UBE2A, CXCR4, PARD3, TAF1, MSH2, SMC1A, HNF1B, GNE, PTEN, MAP2K4, ABCA7, BRCA2, FANCA, PCLO, BTG2, CDH23, ATP6AP1, KLHL14, SMARCB1, PDCD1LG2, NTRK1, CTNNA1, JAK1, AURKB, RAF1, IKZF2, PARP1, TYK2, AKT2, NFKB2, FOXO1, DNMT3A, IRF8, FGFR1, AKAP12, COL4A2, KLHL6, XRCC5, EZR, DNAH5, ENTPD4, BAZ2B, CD79A, DST, SETD1B, BIRC3, KRAS, H2BC11, STK4, STAT6, FAT2, CNOT1, PMS1, TRAF2, EXO1, MUC4, BCAS3, RUNX1, H2BC17, SGK1, PAX8, SF3B1, OFD1, KIT, ETV6, CD74, FHIT, ARID1B, ARID1A, POT1, EBF1, PIK3CB, PASD1, TCF4, ATR, BRCA1, LRRN3, SLC38A8, CCND2, USP6, KDM4C, NSD2, CHD1, MTMR8, CCDC80, DSC3, FBXO11, KMT2D, BLM, XBP1, BCL11A, UGGT1, TRIM37, CPS1, PIK3CD, GNB1, TNFRSF14, DCLRE1C, TSC2, DUSP2, DIRAS3, ABCC1, CEP112, DCHS1, GRB2, RELN, JAK2, BCL2, AKT1, FANCD2, CALR, ERBB2, KDM2B, AUTS2, CDH9, ATRX, RAPGEF1, SPEN, MALT1, EPHA7, MYCN, SPIB, ARID3A, TRAF3, SENP6, RESF1, H2AC6, PDGFRA, CTNNB1, FBXW7, MAP2K1, MPEG1, LRP1B, MEF2B, DNAH9, WT1, HIVEP2, SYNE1, FNDC1, PIM1, NPM1, MEN1, KMT2A, TCF3, BCL11B, PTPN2, H1-2, ESR1, CELSR2, IRF1, CNTNAP5, CDKN2A, ID3, MPDZ, STAT3, EGFR, CUX1, ASXL1, NCSTN, NF2, REL, SMAD4, XRCC6, TTC27, H1-3, BCL2L2, S1PR2, MET, CUL9, H2BC21, POSTN, CTCF, ABI3BP, H2AC11, ATP6V1B2, DSEL, DAXX, CCAR1, HDAC7, RRAGC, ATM, FBXO31, ETS1, TFAP4, DDX3X, CIITA, SETD2, ZNF608, TLL2, ACTB, CHD2, MAP4K1, VPS13A, RET, RFX7, ERBB4, DNM2, HLA-B, CHEK2, NOTCH1, PDK1, SRC, FGFR4, CD58, KLF2, XPO1, IKZF1, RFXAP, TET1, SMO, CSMD3, MAGEC3, TET2, FGFR3, KDM6B, APC, SAMD9, PRKDC, CDK4, CDK12, FOXO3, HCK, HRAS, CD274, BRWD3, FOXP1, BCL10, NSUN2, SMARCA2, PRDM16, STK11, ROS1, ZMYM3, PDS5B, DTX1, H2AC16, IDH1, NOTCH2

Column: 41467_2024_55614_MOESM5_ESM.xlsx-B_Translocation_targets-Supplementary_Data_S2B_Custom_target_panel_for_mutation_and_translocation_detection
Genes (12): CD274, TBL1XR1, CIITA, TP63, PAX5, IGK, BCL6, BCL2, IGL, MYC, IGH, PDCD1LG2

Column: 41467_2024_55614_MOESM6_ESM.xlsx-A_HOVON84-Unnamed_11
Genes (352): BAZ2B, CDKN1B, SMC1A, H2BC21, TET2, STK4, BRCA1, CELSR2, EXO1, KMT2A, TTN, ROS1, NF1, FBXW7, DST, CDKN2A, CUL9, IDH1, NOTCH2, KDM2B, FAT2, OFD1, KDR, FANCD2, FBXO11, CD58, EPHA3, H2BC11, NSUN2, CDH23, FBXO31, MDM2, MSH6, MAP2K4, MAP2K1, TBL1XR1, PRDM1, FAT4, CREBBP, FGFR1, PDK1, GNB1, DIRAS3, MAGEC3, JAK2, ERBB2, TCF4, TRIM37, BCR, CDK4, ADAMTSL3, SMARCA1, CXCR4, H2AC11, CPS1, EZH2, KLHL6, H1-3, IRAK1, NRAS, H1-2, CHEK1, BRCA2, FGFR3, RFXAP, TYK2, PRDM16, ATRX, PARD3, CDKN2B, IRF1, DDR2, DSC3, MYOM2, FHIT, MEN1, ACTB, SMO, SLC38A8, CCND3, H2BC12, KIT, UNC5D, ATP6V1B2, BCL6, ASXL1, NR3C1, TLL2, RAPGEF1, ARID3A, DTX1, BCL2, SRC, MPDZ, TAF1, BLM, FNDC1, PIK3CA, BIRC3, IRF8, RAF1, BTG1, CAMTA1, NFKBIA, BCL10, MPL, CNOT1, CHD1, PTEN, ZFHX3, PDGFRA, SPIB, DNM2, CTNNB1, BCL11A, XPO1, AKAP8, ETS1, BRD4, FBXO30, PIK3CB, GNE, UNC5C, KLF2, RET, FANCA, SMARCA4, STAT6, PDS5B, TP53, CSMD3, ZMYM3, TSC22D1, RNF34, CHEK2, PMS1, ABL2, HCK, MYCN, PCLO, ASB12, RASGEF1A, H1-4, AURKB, GSK3B, EP300, SMAD4, DUSP2, FOXO1, ARID2, BCL2L10, ARID1A, CARD11, IKZF3, IKZF2, STAT3, TET1, ECT2L, ARID1B, KMT2D, KIF20B, DPYD, SUFU, ATP6AP1, ERBB4, SLITRK6, MED12L, SETD1B, NFKB2, DNMT3A, DSG4, SYK, MALT1, H2AC16, KMT2C, SF3B1, DUSP9, KRAS, PASK, RHOA, UBE2A, SOCS1, ETV6, ALK, BRWD3, EGFR, PRKDC, AKAP12, BORCS8-MEF2B, CTSS, CNTNAP5, CD36, S1PR2, DCHS1, AR, DNAH5, REL, ZNF608, POU2F2, JAK1, UGGT1, BCORL1, PIK3CG, PTPN2, TGFBR2, PDGFRB, PAX8, HMGB1, FGFR4, CCDC80, NF2, TNFRSF14, GRB2, HRAS, PIM1, PIK3R1, ATR, CDH9, SPEN, TTC27, IDH2, AKT2, BCL2L2, NSD2, MAP4K1, MYO1G, IKZF1, BCL11B, XRCC6, CDK12, UNC13B, LRP1B, PARP1, POT1, EPHA7, SMAD2, SENP6, KDM6B, GNAI2, CEP112, BCAS3, CTNNA1, HDAC7, TRAF2, MSH2, CDC50A, H3C2, LYN, TNFAIP3, SYNE1, PCDH7, KDM4C, PDGFC, NTRK3, H2AC6, DCLRE1C, COL4A2, SETD2, ANKLE2, SGK1, MITF, CD79A, B2M, FIP1L1, HLA-B, MIB1, MTOR, BTG2, SETBP1, MEF2B, CIITA, TRAF3, ENTPD4, CD79B, CHD2, ATM, CDH1, LRRN3, XRCC5, RELN, AUTS2, PTPRO, CCND1, RFX7, PRKCB, HIVEP2, JAK3, H2AC17, NTRK1, MTMR8, PAX5, ZFHX4, LMO2, GNA13, CCAR1, USP6, H2BC17, ERBB3, HUWE1, MYC, CALR, SMARCA2, NOTCH1, PIK3CD, ESR1, EPHA5, AKT1, SAMD9, POSTN, APC, IRF4, ID3, XBP1, MPEG1, BRSK1, NCSTN, WT1, DSEL, ABI3BP, MAP2K2, CD74, VPS13A, RRAGC, FAS, DNAH9, CD70, FOXP1, PASD1, ABCA7, MKI67, TFAP4, TCF3, DDX3X, SMARCB1, DAXX, MET, EZR, FOXO3, CUX1, BCL7A, LRRK1, CCND2, RB1, ABCC1, EBF1, KLHL14, TSC2, KDM6A, BRAF, CTCF, PIK3R2, MYD88

Column: 41467_2024_55614_MOESM6_ESM.xlsx-A_HOVON84-Unnamed_18
Genes (116): FAS, MEF2B, CDC50A, TP53, BCL7A, S1PR2, DDX3X, MKI67, HLA-B, MYD88, BCL6, KLHL6, SGK1, TBL1XR1, RRAGC, H1-3, PIM1, UBE2A, BCL10, NF1, ZFHX3, ARID1A, BRAF, AUTS2, SOCS1, EZH2, PTEN, MPEG1, KMT2D, BORCS8-MEF2B, JAK3, SAMD9, CCND3, FBXW7, ZNF608, ASXL1, CDKN2A, BCL2, H2AC17, H2BC12, STAT6, NSUN2, CD79B, DNMT3A, TNFRSF14, H2BC21, TET2, CUL9, ATP6V1B2, CD58, GRB2, PRDM1, TYK2, BTG1, RHOA, IKZF3, KMT2C, CHD1, KLHL14, STAT3, MYC, BTG2, SPEN, PIK3CA, KDM6A, PDS5B, ETV6, APC, ID3, B2M, TAF1, MAP2K1, NFKBIA, H3C2, IRF8, PDGFRB, KDM6B, ACTB, FAT2, CPS1, EP300, PDGFRA, H1-4, EBF1, MTOR, GNAI2, DTX1, PIK3CD, FOXO1, DUSP2, BRCA2, PAX5, LYN, GNA13, CARD11, SMARCA4, ETS1, CREBBP, NOTCH2, TNFAIP3, H2AC6, H2BC11, POU2F2, CD70, SF3B1, UGGT1, NOTCH1, CXCR4, BCL11A, XPO1, KRAS, ATM, MSH6, JAK1, H1-2, MSH2

Column: 41467_2024_55614_MOESM6_ESM.xlsx-B_PETAL-Unnamed_11
Genes (349): SAMD9, MAGEC3, DPYD, SLC38A8, EZH2, HMGB1, TP53, CCDC80, KDR, CXCR4, MYCN, KLHL6, UNC13B, NSUN2, ANKLE2, ZNF608, DUSP9, H1-3, CDH1, IDH2, PAX5, RAPGEF1, H2BC12, ID3, PTEN, IRF4, H2BC11, PIK3CB, RHOA, FOXO1, H2BC21, PIK3R2, NFKBIA, CTNNB1, FOXP1, BCL6, BCAS3, NPM1, MEF2B, BRCA2, H2BC17, FBXW7, DSG4, PRKDC, ENTPD4, LRRK1, IKZF2, UBE2A, IDH1, FBXO30, PDK1, HUWE1, BRWD3, PDGFRB, STK4, KMT2A, CD70, CEP112, ABI3BP, MSH2, EXO1, CHD1, ATR, B2M, SYNE1, UNC5D, BORCS8-MEF2B, MPEG1, ERBB4, CTCF, KIT, BCL11B, GSK3B, KDM4C, DNM2, H2AC6, TET2, BLM, CARD11, ADAMTSL3, DNAH9, TNFAIP3, UGGT1, CREBBP, XBP1, SMARCA2, STAT3, POT1, MPL, CDKN2A, EPHA5, CNOT1, KIF20B, EBF1, HNF1B, LMO2, FAT4, STAT6, XPO1, MKI67, H1-4, ECT2L, PIK3CG, TRAF2, LYN, SRC, NF1, CUL9, FGFR3, ZFHX3, TGFBR2, ERBB3, MYD88, MIB1, TET1, KMT2D, MAP2K2, SMARCA4, FANCA, AKT1, POU2F2, ARID1A, BTG1, H2AC11, EZR, ATP6AP1, TSC2, CCAR1, TCF3, PIM1, PASK, PIK3R1, AUTS2, HRAS, CALR, KDM6A, MTMR8, PDGFRA, RFXAP, VPS13A, PIK3CA, KLHL14, CPS1, BCL2, PCLO, CIITA, FGFR1, PAX8, DNAH5, LRP1B, CDKN1B, JAK1, NOTCH2, SPEN, MED12L, JAK3, RAF1, TCF4, BRSK1, CD36, COL4A2, BRAF, ARID2, NTRK1, ETS1, PASD1, REL, EPHA3, NSD2, FAS, IKZF1, TBL1XR1, GNA13, IKZF3, ZMYM3, BIRC3, SETD2, TSC22D1, KMT2C, ALK, DTX1, SETD1B, CDH23, NFKB2, ERBB2, NTRK3, GRB2, RELN, PMS1, KDM6B, PRDM1, TRIM37, BCL10, CD79B, TLL2, TRAF3, NF2, PTPN11, CELSR2, MYC, BCL7A, LRRN3, GNB1, IRAK1, CDK12, FGFR4, ABCC1, DCLRE1C, CHD2, ATM, USP6, DUSP2, OR6K3, SLITRK6, SPIB, ZFHX4, CAMTA1, VHL, DNMT3A, XRCC6, NOTCH1, H2AC16, ASXL1, MAP2K1, KLF2, BCL2L10, PTPRO, JAK2, DST, FHIT, BCL11A, RET, H3C2, FOXO3, SOCS1, POSTN, CHEK2, SMC1A, S1PR2, CD74, MAP2K4, SGK1, RFX7, ATRX, MSH6, PARP1, TTN, WT1, ARID3A, NR3C1, DDR2, ESR1, IRF1, ABCA7, PDGFC, TMED1, TAF1, SETBP1, ACTB, FAT2, RRAGC, TFAP4, MEN1, ETV6, MALT1, SMARCB1, KDM2B, FIP1L1, EGFR, DDX3X, RUNX1, ABL2, DAXX, SYK, CUX1, PIK3CD, HDAC7, AKT2, BCR, GNAI2, MITF, EP300, APC, MAP4K1, XRCC5, CD58, PRKCB, FNDC1, NCSTN, PRDM16, AKAP8, SF3B1, CSMD3, BAZ2B, FANCD2, SUFU, DSEL, MYO1G, AKAP12, MTOR, CCND3, UNC5C, HIVEP2, IRF8, PCDH7, RB1, FBXO31, GNE, BCORL1, CCND2, H2AC17, BRCA1, ROS1, OFD1, HCK, TTC27, CNTNAP5, CTNNA1, SENP6, RASGEF1A, BRD4, PDS5B, FBXO11, DSC3, CDC50A, MYOM2, SMAD2, CDKN2B, TYK2, MPDZ, TNFRSF14, SYPL1, AR, CD79A, BTG2, STK11, KRAS, H1-2, PARD3, SMAD4, CHEK1, HLA-B, SMO, EPHA7, CDH9, MET, DCHS1, ARID1B, SMARCA1

Column: 41467_2024_55614_MOESM6_ESM.xlsx-B_PETAL-Unnamed_18
Genes (106): DDX3X, FAT2, EZH2, MYC, NFKBIA, CDKN2A, FAS, H2AC6, H1-4, H2AC11, BCL2, SPEN, PDGFRB, XPO1, H2AC17, RHOA, PIK3CD, CNOT1, MPEG1, CD70, KMT2D, STAT3, JAK1, TP53, H2BC12, FOXO1, TYK2, SF3B1, BTG1, STAT6, MYD88, MTOR, ATR, TNFRSF14, CD79B, BCL6, CCND3, ENTPD4, CARD11, RB1, PAX5, IRF8, RRAGC, NF1, EBF1, KDM6A, HLA-B, ID3, IRF1, MYO1G, CDC50A, TET2, UGGT1, JAK3, H1-3, DTX1, CPS1, ACTB, NSUN2, CDH23, PRDM1, SGK1, DUSP2, BORCS8-MEF2B, SOCS1, MAP2K1, BCL10, SMARCA4, FBXW7, BRCA2, H2BC21, KLHL6, PDS5B, ASXL1, BRAF, TGFBR2, KLHL14, IKZF3, CUL9, CD58, ARID1A, FBXO11, ETV6, BTG2, GNAI2, EP300, TNFAIP3, MEF2B, KMT2C, B2M, BCL7A, ATM, ZFHX3, USP6, PRKCB, RFX7, TBL1XR1, PTEN, MKI67, KRAS, GNA13, PIM1, H1-2, MSH6, CREBBP, NOTCH2
